Gene lists read by software from the paper's tables and supplementary files (Rummagene). Names were converted to human gene symbols, whatever the organism studied; row order is not kept.

Genes (18): INTU ETFDH EGF DCK CCDC85B LTBP3 IL10RA BRSK2 TIGD2 BAD FAT4 POLR2G NUDT6 SMAD1 NAA15 EFEMP2 DRAP1 RELT
Column: pgen.1000039.s004.doc-0-Gene_name
Caption: The primers for real-time-PCR are detailed in **Table S2**  PCR primers used for real time RT-PCR analysis of gene expression. Map position is from the March 2006 human reference sequence (NCBI Build 36.1) (http://genome.ucsc.edu/cgi-bin/hgGateway).(0.07 MB DOC)  Click here for additional data file

Paper: PMC2265557
